Paper: PMC10295195
Source: Rummagene, which extracts columns of genes from supplementary tables. Genes are given as human symbols even where the study used another organism, and not in the table's order.

Column: biology-12-00879.pdf-4-Gene
Genes (9): GAPDH HES1 IL10 IL13 SLC10A2 SLC1A1 SLC5A1 TCN2 WNT3A
